Paper: PMC10121353
Gene lists read by software from the paper's tables and supplementary files (Rummagene). Names were converted to human gene symbols, whatever the organism studied; row order is not kept.

Column: ECAM2023-3071147.nxml--Symbol
Caption: 72 common genes were derived, which were potential targets of SC in treating OP (**Table 2**)  Overlapping targets of drug potential targets and disease-related targetsAKT1TP53IL6JUNMAPK1VEGFATNFMYCSTAT3EGFRCASP3EGFMMP9PTGS2ESR1CCND1CASP8PPARGIL1BCATMMP2IL4ARICAM1CSF2HMOX1IFNGPGRCDK4MMP1MCL1NOS2PLAUAPPESR2XIAPCD40LGRB1NFE2L2CYP1A1CASP7NCOA2NCOA1BIRC5TOP2AOPRM1PRKCDBTKTOP1RXRACALM3AKR1B1IL2RBDPP4ACTA2INSRPTGESSLC6A4PON1HSD3B1TYRNR3C2HSD3B2PRSS3ADH1BADH1CSLC6A3CA2PYGMGABRA1SCN5AEIF6
Genes (72): ACTA2, ADH1B, ADH1C, AKR1B1, AKT1, APP, AR, BIRC5, BTK, CA2, CALM3, CASP3, CASP7, CASP8, CAT, CCND1, CD40LG, CDK4, CSF2, CYP1A1, DPP4, EGF, EGFR, EIF6, ESR1, ESR2, GABRA1, HMOX1, HSD3B1, HSD3B2, ICAM1, IFNG, IL1B, IL2RB, IL4, IL6, INSR, JUN, MAPK1, MCL1, MMP1, MMP2, MMP9, MYC, NCOA1, NCOA2, NFE2L2, NOS2, NR3C2, OPRM1, PGR, PLAU, PON1, PPARG, PRKCD, PRSS3, PTGES, PTGS2, PYGM, RB1, RXRA, SCN5A, SLC6A3, SLC6A4, STAT3, TNF, TOP1, TOP2A, TP53, TYR, VEGFA, XIAP
